Paper: PMC4320189
Gene lists read by software from the paper's tables and supplementary files (Rummagene). Names were converted to human gene symbols, whatever the organism studied; row order is not kept.

Column: 40064_2014_Article_1464.nxml--Profiling_no
Caption: Charak area is between latitudes 27_**1**  Density determination by sampling and system measurement in Charak region (Source: national oil company of Iran, Farmani ( 2003 ))Long.L18L19L20L21L22L23L24L25L26L27L28L29L30L31L32L33L34L35L36L37
Genes (14): RPL29, RPL22, RPL36, RPL21, RPL32, RPL27, RPL37, RPL23, RPL26, RPL18, RPL24, RPL28, RPL35, RPL34
